Paper: PMC12700097
Gene lists read by software from the paper's tables and supplementary files (Rummagene). Names were converted to human gene symbols, whatever the organism studied; row order is not kept.

Column: supplementary_table_s3_bbaf668.xlsx-Sheet_1-Supplementary_Table_S3_Reference_matrix_used_for_body_fluid_deconvolution
Genes (1864): A2M A2ML1 AADACL3 AADAT ABCC12 ABCC4 ABCC8 ABCD2 ABCG2 ABCG8 ABHD1 ACADL ACAT2 ACKR1 ACOT4 ACOX2 ACP1 ACP3 ACP7 ACSBG2 ACSL6 ACSM1 ACSM2A ACSM2B ACTL7A ACTL7B ACTL9 ACTRT2 ADAD1 ADAM29 ADAM32 ADAM33 ADAMTS1 ADAMTS12 ADAMTS2 ADAMTS4 ADAMTS5 ADAMTS6 ADAMTS7 ADAMTS9 ADAMTSL1 ADAMTSL3 ADCY10 ADGRE3 ADGRE5 ADGRF1 ADGRF5 ADGRL2 ADGRL3 ADH1B ADIRF ADRA2C AEBP1 AFF3 AGBL4 AGBL5 AGR2 AGXT AHSP AIF1L AJAP1 AKAP1 AKAP19 AKAP3 AKAP4 AKAP7 AKNAD1 ALAS2 ALDH1A3 ALDH3A1 ALDH3B2 ALDH4A1 ALOX12 ALOX12B ALOX15 ALOX15B ALOX5AP ALPK2 ALX4 AMOTL2 AMY1B AMY1C ANGPTL4 ANK1 ANKEF1 ANKRD30A ANKRD30B ANKRD45 ANKRD62 ANKRD7 ANO1 ANTXR1 AOX1 AP1M2 AP2S1 APBA2 APELA APLN APOBEC3A APOBEC3A_B APOC1 APOD APOE AQP1 AQP2 AQP5 AQP7B AR ARC ARFGEF3 ARGFX ARHGAP15 ARHGAP28 ARHGAP40 ARHGAP42 ARHGDIB ARHGEF25 ARID3C ARK2C ARMC12 ART3 ASB5 ASCL1 ASCL4 ASIC4 ASPA ASPHD1 ASS1 ATG9B ATOH1 ATP12A ATP1A3 ATP8A2 AXDND1 AXL AZGP1 AZU1 B3GALT1 B3GALT5 B3GNT3 B3GNT6 B4GALNT1 B4GALT1 BANF2 BANK1 BARHL2 BBOF1 BBS5 BCL2A1 BEND2 BEND4 BEX3 BGN BHLHE22 BLK BMP4 BMP8A BMPR1B BNC1 BNIP3L BOD1L2 BPIFA3 BPIFB2 BRDT BSN BSND C10orf120 C10orf53 C10orf62 C11orf52 C11orf96 C12orf56 C16orf78 C16orf82 C1QL2 C1orf210 C20orf141 C2CD4B C2orf72 C3orf22 C3orf80 C4orf54 C5orf52 C6orf132 C9orf152 C9orf43 C9orf50 C9orf78 CA1 CA12 CA6 CABP1 CABS1 CABYR CACNA1G CACNA2D1 CACNG2 CACNG4 CACNG5 CADM1 CADPS2 CALML3 CALML5 CALR3 CAMK1G CAMK2B CAMK4 CAPZA3 CASP5 CASR CATSPERD CATSPERT CATSPERZ CAVIN1 CAVIN2 CAVIN3 CBLC CBY2 CCDC136 CCDC144A CCDC158 CCDC177 CCDC178 CCDC180 CCDC187 CCDC188 CCDC190 CCDC196 CCDC54 CCDC62 CCDC70 CCDC92B CCER1 CCK CCL18 CCL20 CCL22 CCL24 CCL3L1 CCL3L3 CCL4L1 CCL4L2 CCL5 CCN1 CCN2 CCN4 CCT8L2 CD163L1 CD1D CD226 CD244 CD248 CD27 CD276 CD300C CD36 CD3D CD3E CD3G CD40LG CD52 CD53 CD69 CDA CDC20B CDC42EP5 CDH19 CDH7 CDK15 CDKL3 CDSN CEACAM5 CEACAM6 CEACAM7 CEMIP CEP126 CEP78 CETN1 CFAP107 CFAP221 CFAP251 CFAP276 CFAP43 CFAP46 CFAP53 CFAP61 CFAP65 CFAP74 CFC1 CFC1B CFI CGNL1 CHAC1 CHAT CHD5 CHD9NB CHRM1 CHRNA7 CHST6 CHST9 CIART CIMAP1D CIMAP2 CIMIP3 CLC CLCA4 CLDN1 CLDN17 CLDN3 CLDN4 CLEC12A CLEC1B CLEC4A CLEC4D CLIC3 CLIP3 CLMP CLSTN2 CLUL1 CLYBL CMBL CMTM5 CNFN CNGB1 CNGB3 CNN1 CNNM1 CNPY3-GNMT CNTNAP2 CNTNAP3C CNTNAP5 COA4 COBL COL12A1 COL15A1 COL1A1 COL1A2 COL22A1 COL23A1 COL26A1 COL27A1 COL28A1 COL3A1 COL4A1 COL4A2 COL5A1 COL5A2 COL5A3 COL6A1 COL6A2 COL6A3 COL7A1 COL8A1 COL9A1 COPRS CORO2B COXFA4L3 CP CPA3 CPA4 CPA5 CPE CPLX2 CPLX4 CPNE4 CPXM1 CPZ CR1L CRABP1 CRCT1 CRISP2 CRISP3 CRNN CRX CRYAB CRYZ CSF3 CSMD1 CSMD2 CSNK2A2IP CST1 CST4 CST5 CST6 CST7 CSTA CSTF3 CT45A1 CT45A3 CT45A5 CTCFL CTHRC1 CTNND2 CTSL CTSS CUX2 CX3CR1 CXCL1 CXCL14 CXCL2 CXCL5 CXCL6 CXCL8 CXCR1 CXorf51A CYGB CYLC1 CYLC2 CYP24A1 CYP2A6 CYP2B6 CYP39A1 CYP4F22 CYP4F8 CYSRT1 CYTIP DACT1 DAPL1 DCAF12 DCAF8L2 DCDC1 DCDC2 DCHS2 DCLK1 DCN DCT DCTN6 DCX DCXR DDR2 DDX3Y DDX4 DDX53 DEFA1B DEFB132 DEFB4A DEFB4B DENND2A DEPDC4 DES DEUP1 DGCR6L DHRS4 DHRS4L2 DIO2 DIXDC1 DKK1 DKK4 DKKL1 DLK1 DLX4 DMRTA1 DMRTA2 DMRTB1 DMTN DNAAF3 DNAH2 DNAH8 DNAI4 DNAJB8 DNAJC18 DNAJC6 DNASE2B DNM3 DPYS DPYSL3 DRC11 DSCAM DTHD1 DUOX2 DUOXA2 DUSP15 DUSP4 DUSP5 DUSP9 DZIP1 DZIP3 E2F2 EBF2 ECI1 ECM1 EDN2 EDNRA EDNRB EFCAB13 EFEMP1 EFNB3 EFS EGF EGFR EHF EIF1AY ELAVL2 ELF3 ELFN1 ELN EML5 EMP1 EMX2 EN2 ENAM ENDOG ENKUR ENPP1 EOMES EPB41L4B EPB42 EPCAM EPHA10 EPHA2 EPHA5 EPHX2 EPHX3 EPN3 EPPIN EPS8L1 EPS8L2 ERBB4 ERFE ERH ERICH3 ERICH4 ESRP1 ETNK2 EYA1 EYA2 EYA4 F13A1 F2R F3 FAM110D FAM131C FAM135B FAM13C FAM180B FAM186A FAM217A FAM229B FAM25A FAM3D FAM43B FAM47E-STBD1 FAM81A FAM81B FAM90A12 FAM90A24 FASN FAT3 FAXC FAXDC2 FBLIM1 FBLN1 FBLN5 FBP1 FBXO17 FBXO24 FBXO7 FCER1A FCGBP FCGR3B FCRL3 FDCSP FECH FER1L6 FERMT2 FEV FGB FGD1 FGF10 FGF17 FGF5 FGFBP2 FHL1 FJX1 FKBP10 FLACC1 FLG FLNC FMC1-LUC7L2 FMN2 FMO2 FMOD FN1 FNDC4 FNDC8 FOLH1 FOLR3 FOS FOXA1 FOXL2 FOXO6 FOXP2 FOXQ1 FPR1 FRMPD1 FRRS1L FSCB FSCN3 FUT3 FUT6 FUT9 FXYD3 FXYD6 FYB2 FZD10 FZD3 G0S2 G6PC2 GABRA1 GABRA2 GABRE GABRG3 GABRP GAD2 GALNT17 GALNTL5 GALNTL6 GALR1 GAPDHS GARIN1B GARIN2 GARIN3 GARIN4 GARIN5B GARIN6 GATA1 GCNT3 GDA GDNF GEM GFAP GFI1B GGT6 GIMAP2 GIMAP6 GIMAP7 GJA1 GJB2 GJD2 GK2 GLI2 GLIPR1L2 GLO1 GLRX5 GMPR GNG11 GNG12 GNG4 GNLY GNMT GOLGA6D GOLGA6L1 GOLGA6L2 GOLGA6L22 GOLGA6L24 GOLGA6L25 GOLGA6L26 GOLGA6L6 GOLGA6L7 GOLGA8F GOLGA8G GOLGA8O GOLGA8Q GP1BB GP9 GPC4 GPD1 GPD1L GPR158 GPR174 GPRC5A GPRIN2 GRAP2 GRB7 GREB1 GREM1 GRHL3 GRID2 GRIN2A GRIN2B GRK7 GRM1 GRM4 GSG1 GSG1L GSPT1 GSTA1 GSTM5 GTF3C6 GTSF1L GUCA1ANB-GUCA1A GUCY1A1 GUCY1B1 GULP1 GVQW3 GYPA GYPB GYPC GYS2 GZMA GZMB GZMH GZMK GZMM H1-6 H1-7 H2AC1 H2BC1 H3Y2 H4C2 H4C3 HAL HAND2 HAS2 HBA1 HBA2 HBB HBD HBEGF HBG2 HBM HBQ1 HBZ HCAR2 HCAR3 HCK HCN4 HCST HDGFL1 HECW1 HEMGN HEPACAM2 HES7 HGD HHLA2 HIF3A HJV HK3 HKDC1 HMGA2 HMGB4 HMGCS2 HMGN5 HMOX1 HMSD HNF1B HOXA13 HOXB13 HOXB6 HOXB8 HOXD13 HPGD HPSE2 HR HRC HRK HS3ST6 HSF5 HSFY1 HSFY2 HSPB8 HSPE1 HTN1 HTN3 HTRA1 HTRA3 ICA1L ICAM1 ID1 ID4 IDH1 IER3 IFIT1B IFT57 IFTAP IGF1 IGF2 IGF2BP3 IGFBP1 IGFBP2 IGFBP3 IGFBP4 IGFBP5 IGFBP6 IGFBP7 IGFL1 IGFN1 IL11 IL13 IL17RD IL1A IL1B IL1R2 IL1RN IL23A IL36A IL36G IL36RN IL3RA IL5RA IMP3 INHBA INHBE INPP5J IQCF2 IQSEC3 IQUB IRS4 ISLR ITGA2B ITGAX ITGB6 ITIH5 ITK ITM2A ITPKA ITPRID1 IVL JAKMIP1 JAM3 JCHAIN JHY JUNB KARS1 KCNA1 KCNC1 KCNH5 KCNJ9 KCNK1 KCNK3 KCNMB3 KCNQ2 KCNT2 KCNV1 KDM5D KDR KEL KIAA1586 KIF14 KIF15 KIF17 KIF20B KIF25 KIF2B KIF4B KIF5A KIRREL1 KLF1 KLF17 KLHL10 KLHL13 KLHL23 KLHL40 KLK10 KLK11 KLK12 KLK13 KLK14 KLK2 KLK3 KLK4 KLK5 KLK6 KLK7 KLK8 KLK9 KLRB1 KLRC4-KLRK1 KLRD1 KLRF1 KLRG1 KLRK1 KNL1 KNSTRN KPRP KREMEN2 KRT1 KRT13 KRT15 KRT16 KRT17 KRT19 KRT4 KRT6A KRT6B KRT6C KRT7 KRT78 KRT8 KRT80 KRTAP4-16 KSR2 LAD1 LAMA1 LAMA3 LAMA4 LAMB2 LAMB3 LAMC2 LAMC3 LBX1 LCE1A LCE3D LCE3E LCK LCN2 LCP2 LCT LDB3 LDHC LEFTY2 LELP1 LEMD1 LGALS12 LGI1 LGI4 LHCGR LIAT1 LIF LIFR LIMCH1 LIMS3 LIN28B LINGO2 LIPG LMNTD1 LMOD2 LMOD3 LMX1A LNX1 LOC100288966 LOC102723971 LOC107987425 LOC107987462 LOC124900418 LOC124902392 LOC124905613 LOC124905666 LOC124905668 LOC124905743 LOC124906475 LOC124906476 LOC124906477 LOC124906478 LOC124906479 LOC124906480 LOC124906481 LOC124906482 LOC124906483 LOC124906484 LOC124906485 LOC124906486 LOC124906487 LOC124906488 LOC124906489 LOC124906490 LOC124906491 LOC124906767 LOC124907501 LOC124909293 LOC124909305 LOC124909329 LOC128966568 LOC128966570 LOC128966597 LOC128966665 LOC128966671 LOC128966672 LOC128966673 LOC130160541 LOC130160542 LOC130160543 LOC130160544 LOC130160545 LOC130160546 LOC130160547 LOC130160548 LOC130160549 LOC730098 LORICRIN LOXL2 LPO LRAT LRATD1 LRCH2 LRFN5 LRMDA LRRC20 LRRC26 LRRC3B LRRC4B LRRC4C LRRC7 LRRC9 LRRD1 LRRIQ1 LRRN3 LRRTM1 LRRTM4 LRTM3 LSAMP LTBP1 LUM LUZP2 LY6K LY75-CD302 LY96 LYLDT1 LYPD1 LYPD2 LYZ MAB21L4 MAGED4B MAGEL2 MAGI1 MAL MAL2 MALL MAP1B MAP3K7CL MAP6 MAP9 MARCHF10 MARCHF4 MARCO MAS1 MAT1A MB MBNL3 MCEMP1 MDFI MDGA2 MEDAG MEIOC MEIS3 MESP1 MET MEX3A MFAP4 MFRP MGAT4C MGP MIMS2 MISP MLF1 MLPH MMD MMEL1 MMP1 MMP10 MMP12 MMP14 MMP16 MMP19 MMP2 MMP3 MMP7 MNDA MOBP MPC2 MPDZ MPG MPHOSPH9 MPIG6B MPV17L MRC1 MRO MROH2B MROH7 MRPL24 MRPL40 MRPL41 MRPL45 MRPL54 MRPS26 MRPS31 MS4A1 MS4A14 MS4A3 MS4A4E MSLN MSMB MSX1 MT1G MT1M MTHFD1L MTSS2 MTX2 MUC1 MUC16 MUC17 MUC19 MUC21 MUC22 MUC3A MUC4 MUC7 MXD1 MXRA5 MYBL1 MYBPC1 MYH14 MYL4 MYLK3 MYOCD MYOF MYOM3 MYRFL MYRIP MYZAP NAA11 NBDY NBEA NCALD NCAM1 NCAN NCCRP1 NCF4 NCMAP NCOR2 NDNF NDUFA1 NDUFA8 NDUFAF8 NDUFS6 NECTIN3 NECTIN4 NEFH NEFM NELL2 NES NEU4 NEURL1 NEXN NFATC4 NFIB NGRN NHERF2 NID1 NID2 NIM1K NKAIN1 NKX3-1 NKX6-1 NLGN4X NLRP5 NNMT NOL4 NOVA1 NOVA2 NOXO1 NPAP1 NPBWR1 NPFFR1 NPHP1 NPNT NPR3 NPRL3 NPTX2 NPY NPY4R NR1D1 NR2F2 NR5A2 NRGN NRK NRTN NT5C1B NT5E NTRK3 NUDT12 NUP210L NUPR2 NUSAP1 NWD1 OAZ3 OBSL1 ODAD2 ODF1 ONECUT3 OOEP OR10H1 OR10J1 OR2A12 OR2AT4 OR2M3 OR2M4 OR2W3 OR4D1 OR4K17 OR51E1 OR51E2 OR5AS1 OR5AU1 OR5H14 OR7D4 OR8A1 OR8D1 OSBPL6 OSM OSTN OTOL1 OTOP3 OVOL1 P2RY12 P3R3URF PACSIN3 PADI1 PADI3 PADI4 PAEP PAK1IP1 PAMR1 PAOX PAPSS2 PARPBP PATE4 PAX1 PAX2 PAX7 PAX8 PAX9 PCDH10 PCDH11X PCDH15 PCDH18 PCDH19 PCDHA10 PCDHA3 PCDHAC1 PCDHB16 PCDHGA6 PCDHGC3 PCGF2 PCLAF PCLO PCOLCE PCP2 PCSK1N PCSK4 PCYT1B PDE11A PDE1A PDE5A PDE8B PDGFRA PDGFRB PDPN PDX1 PDZRN3 PEG10 PF4 PF4V1 PFKFB3 PGA3 PGAM2 PGBD5 PGBDF PGK2 PGLYRP3 PHF7 PHLDA2 PHLPP2 PHOSPHO2-KLHL23 PHYHIPL PI15 PI3 PIANP PIGR PIP PITHD1 PITX1 PIWIL1 PKD1L2 PKIG PKP1 PKP3 PLA2G2A PLA2G4D PLAAT5 PLAT PLAU PLCXD1 PLCZ1 PLEK PLXNA4 PNLIPRP3 POLE2 POLR2L POLR3G POPDC1 POTEF POTEH POTEI POTEJ POTEM POU3F3 POU4F1 POU5F1 PPBP PPEF1 PPL PPM1E PPP1R1B PPP1R2C PPP1R36 PPP1R3C PRAC1 PRAMEF26 PRB4 PREX2 PRH1 PRH2 PRIM2 PRIMA1 PRKAA2 PRKAR2B PRKD1 PRKG2 PRL PRM1 PRM2 PRM3 PROK2 PROKR1 PROKR2 PROM1 PROM2 PROP1 PRR15 PRR15L PRR16 PRR20C PRR23C PRR27 PRR30 PRR36 PRRX1 PRSS1 PRSS12 PRSS16 PRSS22 PRSS27 PRSS3 PRSS33 PRSS37 PRTG PRUNE2 PSCA PSG9 PTCHD4 PTGDR2 PTK6 PTK7 PTMS PTPN20 PTPN3 PTPN4 PTPRCAP PTPRD PTPRG PTPRH PVALB PWWP3B PXDN PYCR1 PYHIN1 PZP QDPR QPRT R3HCC1 RAB25 RAB27B RAB2B RAB3B RAB6D RADIL RAET1E RAI14 RANBP3L RANGRF RASEF RASGRF2 RASSF8 RAX RBFOX1 RBM38 RBMS3 RBMXL2 RBP1 RBPJL RDH10 REEP6 REN REXO5 RFESD RFPL2 RFX4 RGS10 RGS18 RGS22 RGS4 RGS7 RGS7BP RGS8 RHAG RHBDF1 RHBDL2 RHCG RHOD RIDA RIMBP3 RIMBP3B RIMKLB RIMS1 RIMS2 RNASE2 RNASE7 RND2 RND3 RNF133 RNF17 RNF182 RNF183 RNF223 RNF228 RORB RPS10-NUDT3 RPS4Y1 RPS6KA6 RRAD RSPO3 RSPO4 RUNDC3A RUNX1T1 RXFP1 S100A12 S100A14 S100A16 S100A7 S100A8 S100A9 S100Z S1PR5 SACK1A SACK1C SACK1D SAG SALL1 SALL2 SAMD3 SAXO1 SBSN SCCPDH SCEL SCN3B SCNN1B SCNN1G SDC1 SELENBP1 SELL SELP SEMA3E SEMA3F SEMA3G SEMG1 SEMG2 SEPTIN12 SERGEF SERPINA3 SERPINA5 SERPINB11 SERPINB12 SERPINB13 SERPINB2 SERPINB3 SERPINB4 SERPINB7 SERPINE2 SERTAD4 SEZ6L2 SFRP4 SFTPA2 SFTPC SGIP1 SH3GL2 SH3GL3 SHC3 SHCBP1L SHISA6 SHOX SHOX2 SHROOM3 SIAH3 SIGLEC14 SIGLEC8 SIGLECL1 SIM1 SIM2 SIRPD SIRPG SIX2 SIX3 SIX4 SKA3 SKAP1 SKIDA1 SLC14A1 SLC15A1 SLC18B1 SLC1A2 SLC1A6 SLC22A10 SLC22A11 SLC22A25 SLC22A3 SLC22A8 SLC24A2 SLC25A39 SLC28A2 SLC2A3 SLC30A3 SLC34A2 SLC38A5 SLC45A3 SLC4A1 SLC4A10 SLC5A1 SLC6A14 SLC6A17 SLC6A7 SLC7A2 SLCO2B1 SLCO4A1 SLCO6A1 SLFN12L SLFN14 SLFNL1 SLITRK5 SLURP1 SLURP2 SMARCA1 SMCP SMIM10L3 SMIM21 SMIM24 SMIM31 SMIM47 SMKR1 SMR3B SNAI1 SNAI2 SNAP25 SNAP91 SNCA SNCG SNRPN SNTA1 SNTN SOBP SOCS3 SOD3 SORD SOWAHB SOX11 SOX14 SOX2 SOX21 SOX30 SOX6 SOX9 SP8 SPAG17 SPARC SPARCL1 SPATA16 SPATA17 SPATA18 SPATA3 SPATA31A1 SPATA31C1 SPATA31C2 SPATA31D1 SPATA31D3 SPATA31D4 SPATA31E1 SPATC1L SPATS1 SPDEF SPEG SPEM1 SPEM2 SPEM3 SPINK5 SPINK7 SPMAP2 SPMIP5 SPMIP6 SPMIP9 SPNS2 SPOCK1 SPON1 SPON2 SPP1 SPPL2C SPRR1A SPRR1B SPRR2A SPRR2B SPRR2D SPRR2E SPRR2F SPRR2G SPRR3 SPRY4 SPTA1 SPTBN2 SPZ1 SRGAP3 SRGN SRL SRPX2 SRRM5 SSC5D ST6GALNAC5 STATH STC1 STC2 STEAP1 STEAP2 STIL STK33 STON1 STPG3 STRA6 STRADB STXBP4 SULF1 SULT2B1 SV2B SWT1 SYCE1L SYCP1 SYN3 SYNE4 SYNPO2L SYPL2 SYT13 SYT16 SYT7 TACC2 TACSTD2 TAF11L5 TAF1L TAFA5 TAL1 TARP TAX1BP3 TBATA TBC1D28 TBC1D31 TBL1Y TBR1 TBX1 TBX18 TBX2 TBX3 TCEA3 TCEAL2 TCEAL3 TCEAL8 TCEANC TCIM TCL1A TCP11 TDRD10 TDRD15 TDRP TEAD1 TEAD4 TEKT2 TENM2 TENT5C TESC TEX15 TEX26 TEX38 TEX44 TF TFAP2A TFAP2B TFPI2 TFPT TGFB1I1 TGFB3 TGFBR3 TGM1 TGM2 TGM3 TGM4 THBD THBS2 THEM5 THEMIS THSD7A THY1 TIMP3 TJP1 TKTL2 TLCD3B TLCD4 TLR10 TLR8 TM4SF1 TM4SF18 TMC2 TMCC2 TMCO2 TMCO5A TMEFF2 TMEM125 TMEM141 TMEM151B TMEM158 TMEM179 TMEM191B TMEM200A TMEM200C TMEM204 TMEM238 TMEM238L TMEM239 TMEM256 TMEM271 TMEM40 TMEM47 TMEM52B TMEM54 TMOD1 TMPRSS11A TMPRSS11B TMPRSS11D TMPRSS11E TMPRSS2 TMPRSS9 TNC TNFRSF10C TNFRSF11B TNFRSF19 TNFRSF6B TNFSF4 TNP1 TOM1L1 TPD52L3 TPPP2 TPTE2 TRABD2A TRAPPC6A TRAT1 TRDN TREM2 TREML1 TRIM10 TRIM29 TRIM36 TRIM40 TRIM42 TRIM58 TRIM67 TRPC5 TRPM8 TRPV6 TSACC TSBP1 TSKU TSPAN1 TSPAN16 TSPAN8 TSPY1 TSPY4 TSPYL5 TSSK1B TSSK2 TSSK6 TTBK1 TTC29 TTC6 TTLL10 TTLL6 TTLL7 TUBA3C TUBA3D TUBA3E TUBB1 TWIST1 TWIST2 TXK TXNDC16 TXNDC2 TYROBP TYW3 UBASH3A UBB UBE2U UBL4B UBQLN3 UBQLNL UCN2 UGT2B7 UNC5D UNC80 UPK1A UPK3B USH2A USP2 USP9Y UTY VASH2 VAX1 VGF VGLL3 VNN2 VRK1 VRTN VSIG10L VSTM1 VSX2 VWA3B VWA5B1 WASF1 WDR83OS WDR87 WFDC12 WFDC2 WNT2 WNT5A WNT9A WSCD2 XDH XK XKR4 YAP1 ZC3H11D ZCCHC13 ZDHHC16 ZDHHC19 ZFP36 ZFY ZMYND10 ZMYND12 ZNF32 ZNF365 ZNF423 ZNF556 ZNF614 ZNF660 ZNF667 ZNF704 ZNF728 ZNF774 ZNF793 ZNF831 ZNF883 ZPBP

Column: supplementary_table_s5_bbaf668.xlsx-MB-SE_mixtures-Supplementary_Table_S5_Phenotype_frequencies_of_body_fluid_donors_present_in_artificial_mixtures
Genes (71): ADGRG3 AQP9 BCL2A1 C11orf96 CCL4 CCL4L2 CD53 CEBPB CEMIP COL1A1 COL3A1 COL6A1 COL6A2 COL7A1 CRCT1 CXCL1 CXCL3 CXCL8 CXCR4 DUSP5 DUSP6 ETS2 FLNC FOS FPR1 G0S2 GEM GNLY GYPC HBB HCAR2 HCAR3 HCLS1 IFI30 IL1A IL1B IL1R2 IL1RN ITGAX KRT13 LAMB3 LCP2 LPCAT1 LUM MMP1 MMP10 MMP14 MMP2 MMP3 MMP7 OSM PAEP PDGFRB PFKFB3 PLAU PLAUR PLEK PPIF RND3 SLCO4A1 SOCS3 SPARC SPP1 SRGN TGFB1 THBS1 THBS2 TMEM158 TNFRSF6B TYROBP UCN2

Column: supplementary_table_s5_bbaf668.xlsx-MB-SE_mixtures-Unnamed_11
Genes (83): ACP3 ACSBG2 ACSM1 ACTL7B ACTRT2 ALOX15B ANKRD30B AOX1 AQP5 AXDND1 AZGP1 BOD1L2 BRDT C10orf62 C16orf82 C3orf22 CABS1 CABYR CCDC136 CCDC188 CCDC196 CCDC54 CRISP2 DPYS EPHX2 FAM81B FNDC8 FOXA1 FSCB GARIN6 GSG1 GSTA1 GUCA1ANB-GUCA1A H1-7 H2BC1 KLHL10 KLK3 LRRC26 MESP1 MYBPC1 NEFH NKX3-1 NPY NT5C1B ODF1 PDE11A PGBDF PIWIL1 PLA2G2A PRKG2 PRM1 PRM2 PRSS37 REEP6 RFPL2 RFX4 RGS22 RIMBP3B RNF17 SH3GL3 SPATA18 SPATA3 SPATA31C1 SPATS1 SPDEF SPEM1 SPMAP2 SPZ1 STEAP2 TCEA3 TCP11 TEX38 TGM4 TPPP2 TSPAN16 TSSK2 TSSK6 TTC29 TTC6 TUBA3C UBQLN3 UBQLNL ZDHHC19

Column: supplementary_table_s5_bbaf668.xlsx-VB-MB_mixtures-Supplementary_Table_S5_Phenotype_frequencies_of_body_fluid_donors_present_in_artificial_mixtures
Genes (35): AHSP BLVRB CAVIN2 CD302 CD52 CLC CLEC12A CR1L DCAF12 DNAJC6 EPB41 F13A1 FGFBP2 GMPR GYPB HACD4 HBB HBG2 IFIT1B KIF20B LRRK2 MGAM NEIL3 PF4 PLBD1 SH3BGRL2 SKA3 SLC14A1 SOX6 SPTA1 STIL STRADB SWT1 TUBB1 VNN2

Column: supplementary_table_s5_bbaf668.xlsx-VB-MB_mixtures-Unnamed_11
Genes (67): ADRA2C AMOTL2 ANTXR1 APOE C11orf96 CCN1 CD276 CEMIP CLDN3 CLDN4 COL12A1 COL1A1 COL1A2 COL3A1 COL4A1 COL4A2 COL5A1 COL5A2 COL6A1 COL6A3 COL7A1 CRCT1 EGFR FLNC FN1 GABRP GEM GPRC5A ID4 IL11 IL1A ISLR ITGB6 KRT13 KRT7 LAD1 LAMB3 LAMC2 LAMC3 LIF LUM MET MMP1 MMP10 MMP14 MMP19 MMP2 MMP3 MMP7 MUC16 MUC21 PAEP PAX8 PLAT PRRX1 PRSS22 PXDN RND3 SLC34A2 SPP1 STRA6 TBX3 THBS2 TNC TNFRSF11B UCN2 YAP1

Column: supplementary_table_s5_bbaf668.xlsx-VB-SE_mixtures-Supplementary_Table_S5_Phenotype_frequencies_of_body_fluid_donors_present_in_artificial_mixtures
Genes (79): ADGRE3 ADGRE5 AHSP ALPL AOAH APOBEC3A AQP9 ARHGAP15 ARHGDIB BCL2A1 CASP5 CAVIN2 CD53 CDA CLC CTSS CXCR2 CYTIP DUSP6 DYSF EVI2B F13A1 FCER1G FCGR2A FCGR3B FGL2 FOS FPR1 FYB1 GNLY GYPB GYPC HBB HBG2 HCK HCLS1 HK3 HLA-B HLA-C IFI16 IFITM2 IGSF6 IL7R ITGAM LILRB3 LRRK2 LYZ MGAM MNDA NCF2 NCOR2 NKG7 PADI4 PECAM1 PROK2 PTPRC QPCT RAC2 RESF1 RGS2 RIPOR2 RNF149 S100A9 SELL SELPLG SIGLEC9 SLC4A1 SNCA SORL1 SRGN TAGAP TLR1 TMEM71 TNFRSF10C TUBB1 TYROBP VCAN VNN2 VSIR

Column: supplementary_table_s5_bbaf668.xlsx-VB-SE_mixtures-Unnamed_11
Genes (84): ACADL ACSBG2 ADIRF AOX1 AQP5 ARFGEF3 AZGP1 BOD1L2 C10orf62 C16orf82 C20orf141 C9orf152 CABS1 CATSPERZ CGNL1 CRISP2 DKKL1 DPYS DUSP15 EFS EHF EPB41L4B EPN3 ESRP1 FEV FNDC4 FNDC8 FOLH1 FOXA1 FSCB FXYD3 GNG4 GREB1 GSG1 H2BC1 HOXA13 ID4 KLK3 KRT8 LRATD1 LRRC26 MAL2 MB MESP1 MLPH MSMB MT1G MUC3A MYBPC1 NEFH NKX3-1 NPY NWD1 ODF1 PIWIL1 PKP1 PRM1 PRR30 RAB3B RFX4 RGS22 RIMS2 SH3GL3 SHROOM3 SOX9 SPATA18 SPATA3 SPDEF STEAP2 TACC2 TBX3 TCP11 TGM4 TMPRSS2 TPD52L3 TPPP2 TRPM8 TSSK2 TTC6 TTLL10 USP2 VGLL3 VWA3B YAP1

Column: supplementary_table_s5_bbaf668.xlsx-VB-VS_mixtures-Supplementary_Table_S5_Phenotype_frequencies_of_body_fluid_donors_present_in_artificial_mixtures
Genes (32): AHSP AKAP19 ANK1 C9orf78 CAVIN2 DNAJC6 F13A1 FAXDC2 FBXO7 GIMAP6 GLRX5 GMPR GNG11 GP1BB GYPC HBB HBG2 IFIT1B KIAA1586 MIMS2 NPRL3 PHLPP2 SLC14A1 SLC4A1 SNCA SOX6 SPARC SPTA1 STIL SWT1 TENT5C TUBB1

Column: supplementary_table_s5_bbaf668.xlsx-VB-VS_mixtures-Unnamed_11
Genes (92): ADGRF1 ADIRF AIF1L ALDH1A3 ALDH3A1 AMOTL2 B3GALT5 B3GNT3 C6orf132 CALML3 CEACAM5 CEACAM7 CGNL1 CRCT1 CRNN CYP2B6 CYSRT1 DUOX2 DUOXA2 DUSP4 ECM1 EDN2 EHF ELF3 EMP1 EPHA2 EPN3 EPS8L1 F3 FAM25A FLG FUT3 FUT6 GABRP GGT6 GNG12 GPRC5A HSPB8 IL36RN KLK10 KLK11 KLK13 KLK6 KRT13 KRT4 KRT6A KRT78 KRT80 LAD1 LCE3D LCE3E LY6K MAB21L4 MUC1 MUC21 MUC22 MUC4 NCCRP1 NECTIN4 OVOL1 PADI1 PAX9 PITX1 PKP3 PPL PRSS22 PSCA PTPN3 RHCG RNASE7 RND3 RNF223 S100A14 S100A7 SACK1A SBSN SCEL SCNN1B SCNN1G SDC1 SERPINB12 SERPINB3 SLURP2 SPINK5 SPNS2 SULT2B1 TACSTD2 TEAD1 TMPRSS11A TMPRSS2 UPK1A VSIG10L

Column: supplementary_table_s5_bbaf668.xlsx-VS-SE_mixtures-Supplementary_Table_S5_Phenotype_frequencies_of_body_fluid_donors_present_in_artificial_mixtures
Genes (97): ADGRG3 ALOX12 B3GNT3 BCL2A1 C5AR1 CD53 CEACAM5 CEACAM6 CRCT1 CRISP3 CRNN CXCL1 CXCL2 CXCL8 CXCR4 CYSRT1 DUOXA2 DUSP5 ECM1 ELF3 EMP1 EPHA2 EPS8L1 ERO1A FAM25A FCER1G FOS FPR1 FUT3 G0S2 GABRP GPSM1 HCAR3 HILPDA HPGD ICAM1 IFITM2 IL1B IL1R2 IL1RN ITGAX KLK10 KRT1 KRT13 KRT4 KRT6A KRT78 KRT80 LCE3D LCE3E MAB21L4 MNDA MUC21 MUC22 MXD1 MYZAP NCCRP1 NR1D1 OSM PFKFB3 PITX1 PLAU PLAUR PLEK PPL PROK2 PRSS22 QSOX1 RHCG RNASE7 RND3 RNF223 SACK1A SACK1D SCEL SERPINB3 SIGLEC14 SIRPA SLCO4A1 SLURP2 SOCS3 SPINK5 SPNS2 SRGN TAGAP TGFA TGM3 TICAM1 TIMP2 TMPRSS11D TNFRSF10C TNFRSF1B TNFRSF6B TTC9 TYROBP UPK3B UPP1

Column: supplementary_table_s5_bbaf668.xlsx-VS-SE_mixtures-Unnamed_11
Genes (71): ABHD1 ACSBG2 ACTL7A AKAP1 ALOX15B BOD1L2 C10orf62 C16orf82 C9orf152 CABS1 CATSPERZ CCDC136 CCDC196 CDC20B CIMAP1D CPNE4 CRISP2 CSNK2A2IP EPHX2 FAM81B FNDC8 FOLH1 FSCB GSG1 GUCY1A1 H1-7 H2BC1 KLK3 LRRC26 MAP6 MROH7 MS4A14 MSMB MYBPC1 MYRIP NECTIN3 NEFH NFIB NKX3-1 NPR3 NPY OAZ3 ODF1 PDE11A PDE8B PIWIL1 PRKG2 PRM1 PRR30 QDPR RAB3B RFPL2 RFX4 RGS22 SLFNL1 SPATA18 SPATA3 SPDEF SPOCK1 TCEA3 TCP11 TEX38 TGM4 TPD52L3 TSSK2 TSSK6 UBQLN3 UBQLNL VGLL3 VWA3B WASF1

Column: supplementary_table_s5_bbaf668.xlsx-VB-SE-VS_mixture-Supplementary_Table_S5_Phenotype_frequencies_of_body_fluid_donors_present_in_artificial_mixtures; supplementary_table_s5_bbaf668.xlsx-SA-VB-SE-VS_mixture-Supplementary_Table_S5_Phenotype_frequencies_of_body_fluid_donors_present_in_artificial_mixtures
Genes (10): AHSP CAVIN2 F13A1 GYPC HBG2 NCOR2 SLC4A1 SNCA SPARC TUBB1

Column: supplementary_table_s5_bbaf668.xlsx-VB-SE-VS_mixture-Unnamed_3
Genes (37): ACSBG2 ARHGAP28 BOD1L2 BRDT C10orf62 C16orf82 CABS1 CATSPERZ CRISP2 FNDC8 FOLH1 FSCB GSG1 H2BC1 KLK3 LRRIQ1 MYBPC1 NEFH NKX3-1 NPY ODF1 PIWIL1 PRM1 PRR30 RAB3B RFX4 RGS22 SPATA18 SPATA3 SPDEF SPZ1 TCP11 TGM4 TPD52L3 TSSK2 UBQLN3 VGLL3

Column: supplementary_table_s5_bbaf668.xlsx-VB-SE-VS_mixture-Unnamed_6
Genes (39): CRCT1 CRISP3 CRNN CRYBG2 CYSRT1 ECM1 EDN2 ELF3 EMP1 EPHA2 EPS8L1 FAM25A FLG FUT3 GABRP GPSM1 HILPDA KLK10 KRT13 KRT4 KRT6A KRT78 KRT80 LCE3D LCE3E MAB21L4 MUC21 PADI1 PITX1 PPL PRSS22 RHCG RNASE7 RNF223 SCEL SLCO4A1 SPINK5 SPNS2 VSIG10L

Column: supplementary_table_s5_bbaf668.xlsx-VB-SE-MB_mixture-Supplementary_Table_S5_Phenotype_frequencies_of_body_fluid_donors_present_in_artificial_mixtures
Genes (11): AHSP CAVIN2 CLC DCAF12 F13A1 GYPC HBG2 LRRK2 NEIL3 TUBB1 VNN2

Column: supplementary_table_s5_bbaf668.xlsx-VB-SE-MB_mixture-Unnamed_3
Genes (41): ACSBG2 ACTRT2 AQP5 BOD1L2 BRDT C10orf62 C16orf82 CABS1 CCDC54 CRISP2 DPYS FNDC8 FOXA1 FSCB GARIN6 GSG1 H2BC1 KLK3 MESP1 MYBPC1 NEFH NKX3-1 NPY ODF1 PIWIL1 PRM1 RFX4 RGS22 SH3GL3 SPATA18 SPATA3 SPDEF SPEM1 SPZ1 STEAP2 TCP11 TGM4 TPPP2 TSSK2 TTC6 UBQLN3

Column: supplementary_table_s5_bbaf668.xlsx-VB-SE-MB_mixture-Unnamed_6
Genes (24): C11orf96 CEMIP COL12A1 COL1A1 COL3A1 COL4A1 COL6A1 COL6A3 COL7A1 GEM IL11 KRT13 LAMB3 LAMC2 LUM MMP1 MMP10 MMP14 MMP2 MMP3 PAEP PLAU SPP1 SPRR3

Column: supplementary_table_s5_bbaf668.xlsx-SA-VB-SE_mixture-Supplementary_Table_S5_Phenotype_frequencies_of_body_fluid_donors_present_in_artificial_mixtures
Genes (15): AHSP CAVIN2 CLC DCAF12 F13A1 GNLY GYPC HBG2 IL7R NCOR2 NEIL3 SLC4A1 SNCA SPARC TUBB1

Column: supplementary_table_s5_bbaf668.xlsx-SA-VB-SE_mixture-Unnamed_3
Genes (32): ACSBG2 BOD1L2 BRDT C10orf62 C16orf82 CABS1 CRISP2 DPYS DUSP15 FOXA1 GARIN6 GSG1 KLK3 MLPH MYBPC1 NEFH NKX3-1 NPY ODF1 PIWIL1 PRM1 RGS22 SH3GL3 SPATA18 SPATA3 SPDEF SPZ1 TCP11 TGM4 TSSK2 UBQLN3 VGLL3

Column: supplementary_table_s5_bbaf668.xlsx-SA-SE-VS_mixture-Supplementary_Table_S5_Phenotype_frequencies_of_body_fluid_donors_present_in_artificial_mixtures
Genes (40): ACSBG2 ACTL7A AKAP1 ALOX15B BOD1L2 BRDT C10orf62 C16orf82 C3orf22 CABS1 CCDC136 CIMAP1D CRISP2 FAM217A FAM81B FMC1-LUC7L2 GSG1 H1-7 KLK3 MS4A14 MYBPC1 MYRFL NEFH NKX3-1 NPY ODF1 PCSK4 PIWIL1 PRM1 RGS22 SPATA18 SPATA3 SPDEF SPZ1 TCP11 TGM4 TSSK2 TSSK6 UBQLN3 VGLL3

Column: supplementary_table_s5_bbaf668.xlsx-SA-SE-VS_mixture-Unnamed_3
Genes (21): ALOX12 B4GALT1 CRCT1 CRISP3 EDN2 GABRP HILPDA HPGD KLK10 LCE3D LCE3E PITX1 PRSS22 QSOX1 RNASE7 RNF223 SPNS2 SPRR1B TIMP2 TTC9 VSIG10L

Column: supplementary_table_s5_bbaf668.xlsx-VB-VS-MB_mixture-Supplementary_Table_S5_Phenotype_frequencies_of_body_fluid_donors_present_in_artificial_mixtures
Genes (13): AHSP CAVIN2 DNAJC6 F13A1 GMPR GYPC HBG2 SESN3 SLC14A1 SOX6 STIL TENT5C TUBB1

Column: supplementary_table_s5_bbaf668.xlsx-VB-VS-MB_mixture-Unnamed_3
Genes (37): AIF1L ATG9B B3GALT5 C6orf132 CRCT1 CRISP3 CRNN CRYBG2 CYSRT1 ECM1 EPHA2 FLG FUT3 KLK10 KRT13 KRT4 KRT6A KRT78 KRT80 LCE3D LCE3E MAB21L4 MUC21 PADI1 PITX1 PPL PRSS22 PSCA RHCG RNASE7 RNF223 SCEL SPINK5 SPNS2 SULT2B1 TMPRSS2 VSIG10L

Column: supplementary_table_s5_bbaf668.xlsx-VB-VS-MB_mixture-Unnamed_6
Genes (19): ANTXR1 CEMIP COL12A1 COL1A1 COL3A1 COL4A1 COL5A1 COL6A3 COL7A1 GEM IL11 LAMC3 LUM MMP1 MMP10 MMP2 MMP3 PAEP PXDN

Column: supplementary_table_s5_bbaf668.xlsx-VB-SE-VS-MB_mixture-Supplementary_Table_S5_Phenotype_frequencies_of_body_fluid_donors_present_in_artificial_mixtures
Genes (6): AHSP CAVIN2 F13A1 GYPC HBG2 TUBB1

Column: supplementary_table_s5_bbaf668.xlsx-VB-SE-VS-MB_mixture-Unnamed_3
Genes (27): ACSBG2 BOD1L2 C10orf62 C16orf82 CABS1 CRISP2 FSCB GSG1 H2BC1 KLK3 MYBPC1 NEFH NKX3-1 NPY ODF1 PIWIL1 PRM1 RFX4 RGS22 SPATA18 SPATA3 SPDEF SPZ1 TCP11 TGM4 TSSK2 UBQLN3

Column: supplementary_table_s5_bbaf668.xlsx-VB-SE-VS-MB_mixture-Unnamed_6
Genes (34): B3GNT3 CRCT1 CRISP3 CRNN CRYBG2 CYSRT1 ECM1 EPHA2 EPS8L1 FLG FUT3 KLK10 KRT13 KRT4 KRT6A KRT78 KRT80 LCE3D LCE3E MAB21L4 MUC21 PADI1 PITX1 PPL PRSS22 RHCG RNASE7 RNF223 SCEL SCNN1G SLURP2 SPINK5 SPNS2 VSIG10L

Column: supplementary_table_s5_bbaf668.xlsx-VB-SE-VS-MB_mixture-Unnamed_9
Genes (14): CEMIP COL12A1 COL1A1 COL4A1 COL6A3 COL7A1 GEM IL11 LUM MMP1 MMP10 MMP2 MMP3 PAEP

Column: supplementary_table_s5_bbaf668.xlsx-SA-VB-SE-VS_mixture-Unnamed_3
Genes (25): ACSBG2 BOD1L2 C10orf62 C16orf82 CABS1 CRISP2 GSG1 KLK3 MYBPC1 NEFH NKX3-1 NPY ODF1 PIWIL1 PRM1 RGS22 SPATA18 SPATA3 SPDEF SPZ1 TCP11 TGM4 TSSK2 UBQLN3 VGLL3

Column: supplementary_table_s5_bbaf668.xlsx-SA-VB-SE-VS_mixture-Unnamed_6
Genes (18): B3GNT3 CRCT1 CRISP3 EDN2 GABRP HILPDA KLK10 LCE3D LCE3E PITX1 PRSS22 RNASE7 RNF223 SCNN1G SLURP2 SPNS2 SPRR1B VSIG10L

Column: supplementary_table_s7_bbaf668.xlsx-VB-VS_mixture-VB_donor-Supplementary_Table_S7_Phenotype_frequencies_of_body_fluid_donors_present_in_transcriptome_of_real_mixtures
Genes (19): AHSP C9orf78 FBXO7 GIMAP7 GLRX5 GMPR GNG11 GP1BB GYPC GZMA HBG2 KLRK1 MAP3K7CL MS4A1 NPRL3 SLC4A1 SPARC TENT5C TRIM58

Column: supplementary_table_s7_bbaf668.xlsx-VB-VS_mixture-VS_donor-Supplementary_Table_S7_Phenotype_frequencies_of_body_fluid_donors_present_in_transcriptome_of_real_mixtures
Genes (18): CNFN CRCT1 CRNN ECM1 EMP1 EPS8L1 HSPB8 KLK10 KPRP KRT13 LCE3D LCE3E PITX1 PPL PSCA RHCG RNASE7 SPINK5

Column: supplementary_table_s7_bbaf668.xlsx-VB-VS-SE_mixture-VB_donor-Supplementary_Table_S7_Phenotype_frequencies_of_body_fluid_donors_present_in_transcriptome_of_real_mixtures
Genes (13): AHSP CAVIN2 CD27 F13A1 GIMAP2 GYPC GZMA HBB HBG2 NCOR2 SLC4A1 SPARC TUBB1

Column: supplementary_table_s7_bbaf668.xlsx-VB-VS-SE_mixture-VS_donor-Supplementary_Table_S7_Phenotype_frequencies_of_body_fluid_donors_present_in_transcriptome_of_real_mixtures
Genes (38): B3GNT3 CNFN CRCT1 CRISP3 CRNN CYSRT1 ECM1 EMP1 EPHA2 EPS8L1 GABRP GPSM1 HILPDA HSPB8 IL1A KLK10 KPRP KRT6A KRT78 KRT80 LCE3D LCE3E MAB21L4 MUC21 PITX1 PPL PRSS22 RHCG RNASE7 RND3 RNF223 SCEL SDCBP2 SERPINB3 SLURP2 SPINK5 SPNS2 TMPRSS11D

Column: supplementary_table_s7_bbaf668.xlsx-VB-VS-SE_mixture-SE_donor-Supplementary_Table_S7_Phenotype_frequencies_of_body_fluid_donors_present_in_transcriptome_of_real_mixtures
Genes (12): BOD1L2 C9orf152 CRISP2 HOXB13 KLK3 NEFH NKX3-1 NPY PRM1 SPDEF TGM4 VGLL3
